Paper: PMC7953050
Gene lists read by software from the paper's tables and supplementary files (Rummagene). Names were converted to human gene symbols, whatever the organism studied; row order is not kept.

Column: fimmu-12-602492.nxml--Unnamed_0
Genes (6): CD38, CD69, CD96, KLRC1, PVR, TIGIT
